Paper: PMC10203477
Gene lists read by software from the paper's tables and supplementary files (Rummagene). Names were converted to human gene symbols, whatever the organism studied; row order is not kept.

Column: Table1.DOCX-0-Gene
Caption: Click here for additional data file
Genes (13): ADGRV1, COX20, DNAH10, JMJD7, MRGPRX4, MUC6, NUP214, PKD1L2, SHB, TEX9, TLE1, VPS13C, WFDC1

Column: Table1.DOCX-1-Gene
Caption: Click here for additional data file
Genes (10): LARS1, NLRP6, PIF1, POTEC, PTPDC1, SLC67A1, TMOD4, ZBTB24, ZFPM2, ZNF433
